Source: Rummagene, which extracts columns of genes from supplementary tables. Genes are given as human symbols even where the study used another organism, and not in the table's order.

Genes (5): L1CAM, QARS1, DAG1, SKI, ASPM
Column: MGG3-13-e70169-s001.docx-0-gene

Paper: PMC12719231
